Source: Rummagene, which extracts columns of genes from supplementary tables. Genes are given as human symbols even where the study used another organism, and not in the table's order.

Genes (23): TGM2, GABRE, SCD, LAMC2, SULT1A4, ITGB4, CLDN2, MT2A, FADS2, ROMO1, SOX9, TNS2, ABCC3, SLC23A1, CIRBP, ITIH2, MYO15B, FUS, MUC5B, C9orf152, ACTN1, VIL1, UNC13D
Column: 42003_2026_10775_MOESM4_ESM.xlsx-12h-24h-ensembl_ID

Genes (29): ABCC3, SOX9, SLC23A1, ITGB4, BAAT, CLDN2, GABRE, SULT1A4, MT-ND2, MYO15B, MT-ATP6, VIL1, FADS2, MT-ND4, ROMO1, LAMC2, MT-CO1, MT-CYB, MUC5B, CIRBP, FUS, MT2A, MT-ND1, TNS2, ITIH2, TGM2, ACTN1, SCD, UNC13D
Column: 42003_2026_10775_MOESM4_ESM.xlsx-12h-24h-User_ID

Genes (28): ITGA5, ITGAX, ITGBL1, ITGA11, ITGB2, ITGAD, ITGA1, DSG2, ITGA2B, ITGB3BP, ITGA4, ITGB8, ITGAM, ITGA3, ITGAE, ITGB1, ITGB4, ITGB6, ITGB1BP1, ITGB3, ITGAV, DMBT1, ITGB5, ITGA2, ITGA6, ITGA7, ITGAL, ITGA10
Column: 42003_2026_10775_MOESM4_ESM.xlsx-Fig_3C-symbol

Paper: PMC13812434
